Paper: PMC6196829
Gene lists read by software from the paper's tables and supplementary files (Rummagene). Names were converted to human gene symbols, whatever the organism studied; row order is not kept.

Column: DC181032SupplementaryData2.xlsx-ST4_DEPICT_gene_set_enrichment-Original_gene_set_ID
Caption: Supplementary Data
Genes (603): AAAS ACAT2 ADAM19 ADD1 AHCTF1 AHCY AIFM1 AKT1 AKT3 AMFR ANKRD28 AP3B1 APTX AR ARHGAP5 ARHGEF1 ARRB1 ASH2L ATF1 ATF2 ATG3 ATM ATP13A3 ATR ATRIP AURKB BAK1 BANF1 BARD1 BCL3 BEST2 BHLHE40 BICC1 BIRC2 BIRC5 BLM BLOC1S1 BLOC1S2 BMPR1A BMPR2 BRAP BRCA1 BRF1 BRSK1 BRWD1 BRWD3 BTBD2 BTF3 BUB1B BUB3 BUD23 C1QB CACNA1E CACNA1I CACYBP CAD CAND1 CBLC CBX4 CCNA1 CCNB1 CCNB2 CCNB3 CCND1 CCND3 CCNE1 CCNK CCT3 CD209 CD40 CDC14A CDC20 CDC27 CDC34 CDC37 CDC5L CDC7 CDCA8 CDK1 CDK2 CDK6 CDKN1A CDKN2A CDS1 CENPA CENPE CENPH CENPI CENPK CENPL CENPM CENPN CENPO CENPP CENPQ CENPS CENPT CENPU CHCHD4 CHEK1 CHEK2 CHIC2 CHUK CKAP5 CLASP1 CLASP2 CLCF1 CLSPN CLUH CNOT6L CNTFR COMMD1 COX6A1 CREBBP CSF2 CSF2RA CSF2RB CSF3 CSF3R CSNK1A1 CSNK1E CSNK2B CSRP1 CTBP1 CTBP2 CTF1 CUL1 CUL2 CUL4B DAXX DCAF1 DCAF7 DCP1B DCP2 DDB1 DDX17 DDX21 DDX3X DDX5 DDX50 DHX9 DNA2 DNAJC3 DSN1 DTNBP1 E2F6 ECH1 ECHS1 EDC4 EEF1B2 EGLN3 EGR1 EIF4G1 EIF4G3 EPHA2 EPO EPOR EPS8 ERCC4 ERCC6L ERLIN1 ERN1 ESR1 ESRRA ESS2 ETV7 EXOSC2 F11 FADD FAF1 FANCD2 FES FIBP FKBP4 FLG2 FOSB FSHR FZR1 GADD45B GADD45G GCC2 GCH1 GEMIN2 GHR GINS1 GINS2 GLG1 GLUD1 GLUL GMCL1 GMNN GRB14 GSK3B GSPT1 GTF2B GTF3C1 GTF3C3 GTF3C5 HDAC1 HDAC11 HDAC2 HEY1 HLTF HMGA1 HMGB2 HMX3 HNRNPM HPRT1 HRAS HSPA1A HSPA1B HSPA1L HSPA6 HSPA8 HSPA9 IARS1 IFNA10 IFNA16 IFNA2 IFNA21 IFNA5 IFNA6 IFNA8 IFNAR1 IFNAR2 IFNB1 IFNE IFNG IFNGR1 IFNGR2 IFNK IFNL1 IFNL2 IFNL3 IFNLR1 IFNW1 IL10 IL10RA IL11 IL11RA IL12A IL12B IL12RB1 IL12RB2 IL13 IL13RA1 IL13RA2 IL15 IL15RA IL19 IL1RAP IL2 IL20 IL20RA IL21 IL21R IL22 IL22RA1 IL22RA2 IL23A IL23R IL24 IL26 IL2RA IL2RB IL2RG IL3 IL3RA IL4 IL4R IL5 IL5RA IL6 IL6R IL6ST IL7 IL7R IL9 IL9R INCENP IRAK1 IRF1 IRF2 IRF2BP1 IRF7 ITGB3BP ITPKB JAK1 JAK3 JUN JUNB JUND KAT7 KBTBD7 KDM2B KHSRP KIAA1549 KIF18A KIF2A KIF2B KIF2C KLHDC3 KLHL12 KLHL13 KNG1 KNL1 KNTC1 KPNA6 KPNB1 KRAS L3MBTL2 LEP LEPR LIF LIFR LSM3 LSM4 MAD1L1 MAP1B MAP2K4 MAP2K7 MAP3K7 MAP3K8 MAPK1 MAPKAPK2 MAX MBIP MCM2 MCM5 MCM6 MDC1 MDM2 MIS12 MKI67 MLLT1 MPL MRAS MRE11 MRM3 MSH2 MSH3 MSH6 MSI2 MSN MTA1 MTOR MXD1 MYC MYO1D NAA10 NAGK NBEA NCF1 NCLN NCOA2 NDC80 NDE1 NDEL1 NEB NFE2L1 NFKB1 NFKB2 NFKBIA NFYB NGF NMD3 NOTCH2 NR1I2 NR2F1 NR5A1 NSL1 NTHL1 NUDC NUF2 NUP107 NUP133 NUP153 NUP155 NUP160 NUP37 NUP42 NUP43 NUP54 NUP62 NUP85 NUP93 NUP98 NXF1 OCLN OSM OSMR PAFAH1B1 PCGF1 PCGF3 PCGF5 PCGF6 PCNA PDE3A PDK4 PER1 PEX5 PFAS PGD PGR PGS1 PHC1 PHC2 PHC3 PHF14 PIAS1 PIAS2 PIAS4 PIN1 PJA2 PLAG1 PLK1 PMF1 POLA1 POLA2 POLD1 POLI POR POU2F1 POU2F2 POU3F2 PPP1CC PPP1R12B PPP1R21 PPP4R4 PPP6R2 PRDM16 PRKCZ PRKRA PRL PRLR PRPF19 PRPF40A PSIP1 PSMA7 PTGES3 RAC2 RACK1 RAD23A RAD51 RAN RANBP1 RANBP2 RANGAP1 RAP1B RASD2 RB1 RBM17 RBX1 RCC2 RECQL RECQL5 REL RELA RESF1 RHOA RHOC RIN2 RING1 RLIM RNF126 RNF14 RNPS1 RPA1 RPA2 RPA3 RPA4 RPS6KB1 RPTOR RRAS2 RRM1 RRP12 RYBP SEC13 SEH1L SEPSECS SF1 SFPQ SFSWAP SGO1 SGO2 SH2B1 SKA1 SKIL SMAD3 SMAD4 SMARCC2 SMARCD1 SMC1A SMG1 SMOX SNRPB2 SOCS1 SOCS2 SOCS3 SOCS4 SOCS5 SOCS6 SP3 SPATA13 SPATA2L SPC24 SPC25 SPTA1 SRSF4 SSB STAT1 STAT2 STAT3 STAT5A STAT5B STAT6 STRAP STUB1 SUB1 SUFU SUMO1 SV2B SYMPK TADA3 TAF9B TALDO1 TAOK1 TCERG1 TDP1 TDRD3 TEAD3 TEK TFDP1 TGFB2 TGFB3 TGFBR2 THG1L THOC6 TIFA TIMELESS TIMM50 TIRAP TLR3 TNIP2 TNKS TOPORS TOX4 TP53 TPO TPR TRAF2 TRAF3 TRAF5 TSLP TSN TSR1 TTF2 TUBA3C TUBA3D TUBB2B TULP4 TYK2 UBA2 UBE2D1 UBE2D2 UBE2D3 UBE2E1 UBE2E3 UBE2L6 UBE2V2 UBE4B UBR1 UBR4 UBXN1 UBXN7 UCHL1 ULK1 UMPS UPF1 UPF2 USF1 USP9X UTP3 VCP WDR11 WDR5 WDR76 WRNIP1 XPA XPC XPO1 XRCC6 XRN1 YAF2 YPEL4 ZC3H15 ZCCHC7 ZFP91 ZMYM2 ZNF501 ZRSR2 ZWILCH ZWINT

Column: DC181032SupplementaryData2.xlsx-ST6_Replication_LADACTRL-Unnamed_10
Caption: Supplementary Data
Genes (10): ACTN1 BACH2 C6orf132 DLK1 ELL PFKFB3 SPIRE1 THADA TMEM106B TNFRSF11B

Column: DC181032SupplementaryData2.xlsx-ST8_DEPICT_gene_prioritization-Ensembl_Gene_ID; DC181032SupplementaryData2.xlsx-ST8_DEPICT_gene_prioritization-Gene_symbol
Caption: Supplementary Data
Genes (17): AP4B1 BACH2 BCL2L15 CHD1 COLEC10 DCLRE1B ELL MAGI3 PFKFB3 PHTF1 PI4K2B PTPN22 RSBN1 SEPSECS THADA TNFRSF11B VSTM2A

Column: DC181032SupplementaryData2.xlsx-ST10_T2D_loci_in_LADACTRL-Unnamed_18
Caption: Supplementary Data
Genes (59): ADAMTS9 ADCY5 ANK1 ANKRD55 AP3S2 ARL15 BCL11A C2CD4A CCND2 CDKAL1 CILP2 DGKB DUSP8 FAF1 FTO GCC1 GCK GCKR GIPR GLIS3 HMG20A HMGA2 HNF1A HNF1B HNF4A IRS1 JAZF1 KCNJ11 KCNQ1 KLF14 KLHL42 LPP MC4R MPHOSPH9 MTNR1B NOTCH2 PEPD PRC1 PROX1 PSMD6 RASGRP1 RBMS1 SLC30A8 SPRY2 TCF7L2 THADA TLE1 TLE4 TMEM154 TMEM163 TP53INP1 TSPAN8 UBE2E2 VPS26A WFS1 ZBED3 ZFAND3 ZFAND6 ZMIZ1
